Paper: PMC8578570
Source: Rummagene, which extracts columns of genes from supplementary tables. Genes are given as human symbols even where the study used another organism, and not in the table's order.

Column: 41598_2021_1490_MOESM1_ESM.docx-3-MSC_positive_markers
Caption: cell surface markers associated with MSCs, such as CD29, CD90, and CD44 (Supplementary Table **S4**)  Supplementary Information
Genes (5): CD34, CD44, ITGB1, PTPRC, THY1
